Paper: PMC12753558
Gene lists read by software from the paper's tables and supplementary files (Rummagene). Names were converted to human gene symbols, whatever the organism studied; row order is not kept.

Column: 10508_2025_Article_3322.nxml-Table_1-Focus_group
Genes (6): FGD1 FGD2 FGD3 FGD4 FGD5 FGD6
